Paper: PMC11194216
Source: Rummagene, which extracts columns of genes from supplementary tables. Genes are given as human symbols even where the study used another organism, and not in the table's order.

Column: 12282_2024_1574_MOESM5_ESM.xlsx-sheet1-Unnamed_2
Genes (100): ABCA10, ABCA5, ABCC8, ABCC9, ADAMTS12, AQR, ATAD2B, BAZ1A, BAZ1B, BICRA, BIVM-ERCC5, CADPS, CARMIL1, CC2D2A, CCDC180, CCDC88B, CECR2, CEP164, CEP170, CFTR, CHD1, CHIC1, CHMP7, CSRNP3, CUL7, CUX1, CUX2, DCAF1, DCAF8L2, DNAJC5B, DNMBP, EEA1, EIF4G1, EIF4G3, ERCC6, ERICH3, FAM9A, FANCD2, FBLN2, FGD5, FHAD1, GAPVD1, GOLGA3, GRIN2A, GRIN2B, HMGXB3, IFT140, IGF1R, KIAA0586, KIF21A, KIF21B, KIF27, LAMC3, MAGI1, MRC2, MROH2B, MTCL2, MYO15B, NACAD, NCAPD3, NES, NISCH, NUP160, OSCAR, PABPN1, PBRM1, PDS5B, PEG3, POLA1, PRDM2, PRX, RAD54L2, RAPGEF2, RB1CC1, RSF1, RUSC2, SCRIB, SHROOM4, SMARCA2, SMARCA4, SNAPC4, SUPT5H, SYNJ1, SYNJ2, TARBP1, TDRD9, THOC2, TOP2A, TOP2B, TOPBP1, TRIM41, TUT7, UBTF, UNC13A, URB2, WDR62, WDR97, WIZ, WRN, ZNF608
